Paper: PMC8142661
Source: Rummagene, which extracts columns of genes from supplementary tables. Genes are given as human symbols even where the study used another organism, and not in the table's order.

Column: media-1.xlsx-S3-SupplementaryTable_S3_Antibodies_and_fluorophores_used_for_combinatorial_tetramer_staining
Caption: respondents are asked to report whether they had any of a list of symptoms (**Supplementary Table S1**)
Genes (5): CCR7, CD14, CD19, CD4, CD8A

Column: media-1.xlsx-S7-Supplementary_Table_S7_HLA-A_-B_-C_DRB1_-DQB1_allelic_frequencies_in_the_Discovery_cohort
Caption: respondents are asked to report whether they had any of a list of symptoms (**Supplementary Table S1**)
Genes (5): HLA-A, HLA-B, HLA-C, HLA-DQB1, HLA-DRB1
